Paper: PMC8585879
Source: Rummagene, which extracts columns of genes from supplementary tables. Genes are given as human symbols even where the study used another organism, and not in the table's order.

Column: 41598_2021_Article_1510.nxml--Gene_name
Caption: of calveolin 2 (CAV2), a clathrin (CLTA) and epidermal growth factor receptor (EGFR) (Table **6**)  List of genes involved in endocytosis pathway that are differentially expressed in the pup brain, in response to maternal H. bakeri infectionTransforming growth factor, beta 2TGFBR3SMAD3DNM3DNMBPCAV2CLTAEGFL7EGFRAP2A1PRKCASRCSorting nexin 1SNX2SNX5SNX7VPS29CCDC53CHMP2AEEA1RAB7L1CDC42BPBPDCD6KIF5AARFGEF2WASF2
Genes (24): EGFR CHMP2A WASF2 CAV2 DNMBP PDCD6 TGFBR3 KIF5A CDC42BPB SRC PRKCA DNM3 SMAD3 AP2A1 ARFGEF2 EGFL7 CLTA SNX7 SNX2 RAB29 SNX5 EEA1 WASHC3 VPS29

Column: 41598_2021_Article_1510.nxml--Classification
Genes (18): IRAK1BP1 TGFBR3 TNFRSF12A IFI35 LTBP4 TNFRSF11A TGFBRAP1 IL15 LTBP3 TGFA MMP13 IL15RA IL12RB2 IL13RA2 IL18 ILF2 ISG20 S100A9
